Source: Rummagene, which extracts columns of genes from supplementary tables. Genes are given as human symbols even where the study used another organism, and not in the table's order.

Genes (12): ACOD1 ACP5 ALDOC B2M CTSK ENO1 LDHA MMP9 NFATC1 PDK1 PGK1 SLC2A1
Column: ard-83-12-s001.pdf-0-Gene

Paper: PMC11671873
